Paper: PMC11919260
Gene lists read by software from the paper's tables and supplementary files (Rummagene). Names were converted to human gene symbols, whatever the organism studied; row order is not kept.

Column: PSP4-14-561-s002.docx-4-Unnamed_0
Genes (11): AKT1 AKT2 AKT3 IRS1 MAP2K1 MAPK1 MAPK3 NRAS PIK3CA PTEN RAF1
